Paper: PMC9228176
Source: Rummagene, which extracts columns of genes from supplementary tables. Genes are given as human symbols even where the study used another organism, and not in the table's order.

Column: pharmaceutics-14-01246.nxml--Formulation_Composition
Caption: The compositions of the different NE formulations tested are presented in **Table 2**  Composition of different moxifloxacin-loaded nanoemulsions and nanoemulsions with mucoadhesive agent formulationsCode *F1F2F3F4F5F6F7F8F9F10F11F12F13F14
Genes (10): ATP5PF, F10, F11, F12, F2, F3, F5, F7, F8, F9
